Source: Rummagene, which extracts columns of genes from supplementary tables. Genes are given as human symbols even where the study used another organism, and not in the table's order.

Genes (18): ANKK1 CXCR4 CYP17A1 EP300 ITGA2 ITGB3 KLHL18 MAPKAP1 MAPKAPK3 MGAT2 MICA MPHOSPH8 MST1R NPM1 TEX10 TIGIT TNXB ZNF568
Column: nss-17-731.nxml-Table_1-Exposure

Paper: PMC12053781
